Paper: PMC10030421
Gene lists read by software from the paper's tables and supplementary files (Rummagene). Names were converted to human gene symbols, whatever the organism studied; row order is not kept.

Column: 394_2022_3074_MOESM2_ESM.xlsx-Data-Unnamed_8
Caption: Supplementary file2 (XLSX 13 KB)
Genes (9): FOXN3, TERF2, COX7A1, CYRIA, SPSB1, SLC7A11, SLC43A1, PHGDH, TRA2B

Column: 394_2022_3074_MOESM3_ESM.xlsx-Data-Unnamed_8
Caption: Supplementary file3 (XLSX 19 KB)
Genes (31): DDRGK1, METTL16, SKIDA1, TOX, PHGDH, NTN1, COX7A1, OTX1, CYFIP1, FAIM2, CLMP, SLC43A1, MYOM2, PPP1R14C, ZNF527, FOXN3, MYO1E, SACK1D, CYRIA, MYO10, SPSB1, MYC, SLC7A11, ARHGAP10, TERF2, COL24A1, CYRIB, SEMA5B, TOP1MT, TRA2B, MAML2
